Source: Rummagene, which extracts columns of genes from supplementary tables. Genes are given as human symbols even where the study used another organism, and not in the table's order.

Genes (94): ABAT, ACHE, ADARB1, ASCL1, B2M, B3GAT1, BCL11B, CA2, CDH2, CHAT, CHRM1, COMT, CUX2, DBH, DCX, DLG4, DRD1, DRD2, DRD3, EFNB1, EOMES, ETV1, FABP7, FOXG1, FOXP1, FOXP2, GABRR1, GAD1, GAD2, GAPDH, GFAP, GRIA1, GRIA2, GRIK1, GRIK2, GRIN1, GRIN2A, H1-1, HOMER1, HTR1A, HTR2A, HTR3A, KCNA1, MAOA, MAP2, MAPT, MBP, MECP2, NEFL, NES, NEUROG1, NEUROG2, NEUROG3, OLIG2, OTX1, OTX2, P2RX4, P2RX6, P2RY2, PAX6, PAX7, PGK1, PHOX2A, POU5F1, RBFOX3, RELN, RPL13A, RPL22, RPL27, S100B, SATB2, SCN1A, SCN2A, SCN3A, SLC17A6, SLC17A7, SLC18A3, SLC1A1, SLC1A3, SLC32A1, SLC5A7, SLC6A1, SLC6A3, SLC6A4, SNAP25, SNAPIN, SOX1, SOX10, SOX2, SYN1, SYP, TBR1, TH, TUBB3
Column: EMMM-13-e12523-s002.xlsx-Fluidigm_Single-cell_qPCR-Target
Caption: between MECP2‐KO and control neurons. For the full list of markers used see Dataset **EV1**  Dataset EV1  Click here for additional data file

Genes (96): ABAT, ACHE, ADARB1, ASCL1, B2M, B3GAT1, BCL11B, CA2, CDH2, CHAT, CHRM1, COMT, CUX2, DBH, DCX, DLG4, DRD1, DRD2, DRD3, EFNB1, EOMES, ETV1, FABP7, FOXG1, FOXP1, FOXP2, GABRR1, GAD1, GAD2, GAPDH, GFAP, GRIA1, GRIA2, GRIK1, GRIK2, GRIN1, GRIN2A, H1-1, HOMER1, HTR1A, HTR2A, HTR3A, KCNA1, MAOA, MAP2, MAPT, MBP, MECP2, NEFL, NES, NEUROG1, NEUROG2, NEUROG3, OLIG2, OTX1, OTX2, P2RX2, P2RX4, P2RX6, P2RX7, P2RY2, PAX6, PAX7, PGK1, PHOX2A, POU5F1, RBFOX3, RELN, RPL13A, RPL22, RPL27, S100B, SATB2, SCN1A, SCN2A, SCN3A, SLC17A6, SLC17A7, SLC18A3, SLC1A1, SLC1A3, SLC32A1, SLC5A7, SLC6A1, SLC6A3, SLC6A4, SNAP25, SNAPIN, SOX1, SOX10, SOX2, SYN1, SYP, TBR1, TH, TUBB3
Column: EMMM-13-e12523-s002.xlsx-Fluidigm_Single-cell_qPCR-Gene_Symbol
Caption: between MECP2‐KO and control neurons. For the full list of markers used see Dataset **EV1**  Dataset EV1  Click here for additional data file

Genes (85): ABAT, ACHE, ANXA9, B2M, BRS3, CCKAR, CCKBR, CHAT, CHRM1, CHRM2, CHRM3, CHRNA1, CHRNA2, CHRNA3, CHRNA4, CHRNA5, CHRNA6, CHRNA7, CHRNB1, CHRNB2, CHRNB4, CHRND, CHRNE, CHRNG, COMT, DRD1, DRD2, DRD3, GABRA1, GABRA2, GABRA3, GABRB1, GABRB2, GABRD, GABRE, GABRG1, GABRG2, GABRP, GABRQ, GABRR1, GABRR2, GAD1, GALR1, GALR2, GALR3, GCH1, GCHFR, GLRA1, GLRA2, GLRA3, GPR83, GRIA1, GRIN1, GRPR, HCRTR2, HPRT1, HTR1B, HTR2A, HTR3A, HTR3B, MAOA, MCHR1, NMBR, NMUR1, NMUR2, NPFFR1, NPFFR2, NPY1R, NPY2R, PHOX2A, PRLHR, PROKR1, PROKR2, QRFPR, SLC5A7, SORCS1, SORCS2, SSTR1, SSTR2, SSTR3, SSTR4, TACR1, TACR2, TPH1, TSPO
Column: EMMM-13-e12523-s002.xlsx-Qiagen_qPCR_Array-Symbol
Caption: between MECP2‐KO and control neurons. For the full list of markers used see Dataset **EV1**  Dataset EV1  Click here for additional data file

Paper: PMC7799367
